Gene lists read by software from the paper's tables and supplementary files (Rummagene). Names were converted to human gene symbols, whatever the organism studied; row order is not kept.

Genes (13): RPS23 RPS21 RPS19 RPS24 RPS25 RPS5 RPS18 RPS17 RPS20 RPS16 RPS13 RPS15 RPS26
Column: 41598_2025_1053_MOESM1_ESM.docx-2-S1

Paper: PMC12069703
